Gene lists read by software from the paper's tables and supplementary files (Rummagene). Names were converted to human gene symbols, whatever the organism studied; row order is not kept.

Genes (10): AGT, AREG, BTC, FGF10, GDF9, INHBB, PDGFB, TGFB1, TGFB2, TGFB3
Column: nihms-1906224.pdf-0-Human_ADM_in_vitro_present_study

Genes (10): IFNG, IFNL1, IFNL3, IL19, IL1A, OSM, PPBP, PRL, SPP1, TNF
Column: nihms-1906224.pdf-1-Human_ADM_in_vitro_present_study

Genes (20): ACTB, BACE1, BRSK2, COL1A2, COL3A1, DYM, GNG7, INHBA, ITGA2, JPT1, KCNK3, KIF1A, KRT19, LIFR, MBOAT2, MGLL, NUCB2, PSAT1, S100A6, TENT5C
Column: NIHMS1906224-supplement-Table_A2.xlsx-acinar_ductal_tumor_genes_tbl-Unnamed_3
Caption: the pancreatic acinar/ductal phenotype30,31 or genes associated with the onset or progression of PDAC30,32–34 (**Table A2**)

Genes (38): ALB, AMY1A, AQP12A, AQP8, CCL18, CEACAM5, CELA2A, CELA2B, CELA3A, COL10A1, COL11A1, COL17A1, COL1A1, CPA1, CPA2, CTHRC1, CTRL, CUZD1, CXCL5, ERP27, FN1, GJB2, GP2, KRT17, MMP11, MUC4, PDIA2, PNLIPRP1, POSTN, S100P, SDR16C5, SERPINB5, SERPINI2, SLC6A14, SULF1, SYCN, TMED6, TMPRSS4
Column: NIHMS1906224-supplement-Table_A2.xlsx-acinar_ductal_tumor_genes_tbl-Unnamed_6
Caption: the pancreatic acinar/ductal phenotype30,31 or genes associated with the onset or progression of PDAC30,32–34 (**Table A2**)

Genes (14): ALB, ALDH1A3, AQP1, CEL, CFTR, CPA2, CTRB2, DEFB1, KRT19, PNLIP, PRSS1, REG1B, SPP1, TSPAN8
Column: NIHMS1906224-supplement-Table_A2.xlsx-acinar_ductal_tumor_genes_tbl-Unnamed_9
Caption: the pancreatic acinar/ductal phenotype30,31 or genes associated with the onset or progression of PDAC30,32–34 (**Table A2**)

Genes (165): ADAM12, ADAMTS12, ADAMTS2, AEBP1, ALB, ALOX5AP, ANTXR1, AQP12A, AQP12B, ARL4C, ASPN, BCL2A1, BGN, BNC2, C1R, C3, CAPG, CBS, CCL20, CCN4, CD109, CDH11, CEACAM5, CEACAM6, CEMIP, CISH, CLDN11, COL3A1, COL4A1, COL4A2, COL5A1, COL5A2, COL6A3, COMP, CP, CRP, CST1, CSTA, CTSB, CTSE, CTSK, CXCR4, CYP1B1, DIO2, DKK1, DPYSL3, DSE, ECT2, EDIL3, EDNRA, EPHA3, F2R, F2RL2, FAP, FBN1, FCGR2A, FCGR3A, FCGR3B, FN1, FNDC1, GABRP, GBP1, GJB2, GNB4, GNMT, GP2, GPNMB, GPRC5A, GPX2, GXYLT2, HEPH, HOPX, HOXA3, HOXB3, IFI16, IFI27, IGFBP3, IGFBP5, ISLR, ITGA2, ITGB6, ITGBL1, KRT19, KRT23, KRT6B, KRT7, KYNU, LAMA3, LAMA4, LAMC2, LAPTM5, LCN2, LCP2, LEF1, LGALS1, LOX, LOXL1, LUM, LXN, LY96, MATN3, MFAP5, MGP, MMP12, MSR1, MXRA5, MYL9, MYOF, NNMT, NOX4, NREP, NTM, OLFML2B, PALLD, PCDH7, PHLDA2, PI15, PLAT, PLAU, PLPP4, PLXDC2, POSTN, PRRX1, PSAT1, PTGIS, RAB31, RARRES1, RBPJL, RGS1, RNF186, RUNX1, S100A6, S100P, SDR16C5, SEMA3C, SFN, SFRP2, SFRP4, SLC16A10, SLC16A3, SLC2A3, SLC6A14, SLC6A6, SLPI, SPARC, SPON1, SPP1, SPX, SRPX2, STEAP1, SULF1, SULF2, TACSTD2, TAFA5, TDO2, TGM2, THBS1, THBS2, TMC5, TMEM200A, TMEM52, TPM2, UBD, VCAN, ZG16
Column: NIHMS1906224-supplement-Table_A2.xlsx-acinar_ductal_tumor_genes_tbl-Unnamed_12
Caption: the pancreatic acinar/ductal phenotype30,31 or genes associated with the onset or progression of PDAC30,32–34 (**Table A2**)

Paper: PMC10328139
